Source: Rummagene, which extracts columns of genes from supplementary tables. Genes are given as human symbols even where the study used another organism, and not in the table's order.

Genes (8): HPRT1 CYP2D6 CYP2C19 CYP3A4 CYP2C9 GAPDH CYP1A2 CYP2B6
Column: fphar-07-00443.nxml--Target_gene
Caption: Formation of paraxanthine (A), 8′-OH-efavirenz (B), E-**3**  Induced CYP activitiesCYP1A2CYP2B6CYP2C9CYP2C19CYP2D6CYP3A4

Genes (6): CYP2C19 CYP3A4 CYP2D6 CYP2B6 CYP2C9 CYP1A2
Column: fphar-07-00443.nxml--Unnamed_0
Caption: Formation of paraxanthine (A), 8′-OH-efavirenz (B), E-**3**  Induced CYP activitiesCYP1A2CYP2B6CYP2C9CYP2C19CYP2D6CYP3A4

Paper: PMC5116554
